Gene lists read by software from the paper's tables and supplementary files (Rummagene). Names were converted to human gene symbols, whatever the organism studied; row order is not kept.

Genes (12): A2ML1 ARG1 BLMH CAPNS2 DCAF1 FSCN1 IL1RN NPHP3 SOD1 SPRYD7 TOLLIP TYMP
Column: cells-12-02548.nxml--Gene
Caption: selected as potential SPRYD7 interactors, with 8 of them identified in both IP analyses (**Table 2**)  List of potential SPRYD7 interacting proteins selected for validation from the IP assayNPHP3SPRYD7TYMPA2ML1TOLLIPARG1BLMHSOD1FSCN1VPRBPCAPNS2IL1RN

Paper: PMC10648221
